Source: Rummagene, which extracts columns of genes from supplementary tables. Genes are given as human symbols even where the study used another organism, and not in the table's order.

Genes (5): ALDH4A1 GPX4 DHFR H6PD FDXR
Column: ejcp-35-87.nxml-Table_2-Enzyme

Paper: PMC12673895
